Gene lists read by software from the paper's tables and supplementary files (Rummagene). Names were converted to human gene symbols, whatever the organism studied; row order is not kept.

Genes (271): YIPF5, MYRF, ADAM15, JCAD, NUP160, FSTL4, PROX1, NRG1, PRPF6, BAK1, SIPA1L1, HDGFL1, ACOXL, ASH1L, PROM1, MITF, ABCB11, HNRNPR, BAIAP3, TIGAR, GRIK4, SPRYD7, PDCD7, TNRC6A, UQCC1, TRIB2, STOML1, IGF2BP3, SOX8, ZCCHC10, GLT8D1, DMPK, CEP68, VEGFA, PKD1, CCDC141, PSMG1, ATP6V1F, TNPO3, CALD1, COX7A2L, SLC9A2, SPAG4, AKAP13, SRRM4, RBPMS, CILP, MAST2, SLC16A12, SQLE, GIPR, EIF4ENIF1, CACNB2, ATP6V0E1, TBX3, CEP120, CHRNB4, TIAL1, POMGNT1, SNRPA, XPC, CRHR1, NPLOC4, RPTOR, BRAP, ALPK3, CASZ1, QPCTL, VCL, STARD7, TFAP4, SCN5A, GBA2, OBSCN, EPHB1, CRADD, BHLHE41, LXN, CDKN2C, CMIP, ATP6V0A1, SRSF3, TCF21, AICDA, SMAD6, NCS1, SPATA7, SH2D3C, KANSL1, ADAM12, CHRDL2, AAGAB, CEP85L, NOS1AP, LIN7C, PDZRN3, CENPW, BNIP1, MICA, ZNF638, TGFBR3, ACOT7, DEFB134, YPEL3, RBM24, FAM13B, TSBP1, FGF5, TMEM18, GIPC2, TCF19, YBX3, FKBP7, SEMA3F, FDFT1, GRK3, CAV2, SPEN, RPGRIP1L, BMP6, APOH, PHACTR1, DNAJC11, ZNF831, TBX5, HLA-DRA, HMGA2, FILIP1L, MAP4, BNC2, DMRTA2, PRKCZ, NEDD4L, STARD3, DNMT3B, GOSR2, MEIS1, ZNFX1, TRIP6, TTYH3, KCNH2, CCNL1, RHOA, PTCH1, MAP4K1, CEP112, HVCN1, SLC35F1, IL18RAP, STAU2, GDF6, BLK, MTUS2, MECOM, ATXN2L, MANBA, SPRED1, DGKG, PGC, CDH17, LIPA, CBFA2T2, ATP2B1, KDM1A, AFF4, PDE3A, BPI, MAP3K7, CUX2, HLF, PGR, CSRP3, RBL2, CREBL2, ORC1, CASQ2, ARAP1, CD79B, SLIT3, RASSF5, CLCN6, ANO3, RPL26L1, DYNC1LI2, PACSIN1, COMT, CENPA, TSC22D2, GON4L, TBPL1, COMMD7, L3MBTL3, PKN2, FOXN3, LMO4, SYNPO2L, SLC4A7, IQCE, ABI3, CTSB, VTI1A, MYH7B, CCND2, CAMK2D, PRDM16, SURF4, GRM4, AOPEP, CWC27, TMEM40, SH2B3, FNDC3B, BSN, C2orf42, ACTN2, RRN3, SOX7, CDK5RAP1, ZNF407, CEMIP, TTN, LMNTD1, PAFAH2, GCN1, SEC16B, LSP1, GNAS, PLEC, METTL17, FERMT2, NTAQ1, PBLD, MATR3, FLNB, TBX18, FER, SEC11A, MEOX1, BMPR1A, CCDC9, MYH7, IGF1R, RSRC1, MAPRE2, USP53, CCDC47, ACTL6B, SDR16C5, MAPKAPK5, MMP11, BAD, ALDOA, TUBA8, XPO7, HEATR5B, FHOD3, SKAP2, MKRN2, PPP6R3, LCORL, PDCD4, CCT8, NFATC1, EXOSC5, YWHAE, DBNDD1, NCAPG, ADAP1, CROCC, PRPF3, EXOG
Column: media-2.xlsx-S2_Additive_loci-Nearest_gene

Genes (50): ARHGEF40, MYO18B, ASTL, RPL3L, CA9, ADAMTSL4, TTN, MUTYH, SH2B3, TXNRD2, MMP11, PLEC, SYNPO2L, CASZ1, DMAC2, ZGPAT, KIFC1, SMAD3, AKAP13, SMIM29, RASSF1, MYH7, CDKN1B, RBL2, DOC2A, DOK2, ALPK3, PTCH1, CCDC141, FHOD3, LXN, CACNA1H, PML, RNF207, RBM20, MYH6, MYPN, CAND2, TAS2R7, PBXIP1, ARHGEF12, CTSS, APOH, KIAA1755, SCN10A, ADAMTS7, MCL1, ZNFX1, KIF20B, BDNF
Column: media-2.xlsx-S4_mvSuSiE_CS_summary-Top_protein-altering_gene

Genes (144): NCAPG, ANAPC1, HMCN2, ZNF407, TRIB2, GRK3, NOS3, SEC16B, CCNL1, FTO, ELP2, FSTL4, GALC, TGM2, EYA4, NRG1, LMO4, OBSCN, LTN1, MC4R, PRDM16, MTERF3, CMIP, SLIT3, PEX14, RSRC1, DGKG, STK39, TPM2, EPHB1, IGFBP3, PITX2, PML, RRAS2, MITF, HSPB8, TCF21, BCAT1, CDKN2C, RGS10, MECOM, VEGFA, GPR65, PEX5L, BBC3, CEP68, JCAD, PDZRN3, FAF1, ARHGAP18, ENG, KCTD16, SKI, SMIM29, ZFHX4, COX18, PHACTR1, FBP1, MSRB3, MTSS1, TBX3, PJA2, CDKN1A, RBM24, CTSB, TFEB, DYSF, CDKN1B, RBM19, IGF2BP3, CROCC, MTA3, IGFBP2, UBE2N, CCND2, SCN10A, GJA10, ANO3, NKX2-5, GNA12, PCNX1, SMO, ARNT2, BMP6, TMEM182, SCN5A, PKD1, TGFB2, TIPARP, BCL2L11, ANXA1, FERMT2, IL1R2, FNDC3B, MPHOSPH10, SMAD3, AXIN2, RBL2, EDARADD, PROM1, SSPN, IGF1R, RAF1, TSC22D2, CACNB2, SHOC2, CASZ1, AKAP13, FHOD3, CAMK2D, TXNDC16, GJA1, DTNA, CENPW, ATP6V1F, LSM3, RBM20, TTN, JUN, MTUS2, VTI1A, NEDD4L, ERCC6L2, YIPF5, SLC35F1, LCORL, RSPO3, MYO18B, TRIM13, POC1B, MEIS1, SMARCC1, IGFBP5, ADK, PROX1, TGFBR3, TNRC6A, PRDM6, HMGA1, PLK2, RARRES1, PDE11A, INPP5F, FUBP1
Column: media-2.xlsx-S10_Additive_fine-mapping-High-confidence_prioritized_gene

Genes (142): TTN, SHOC2, TNRC6A, EPHB1, FSTL4, CEP68, EYA4, TBX3, FTO, PCNX1, TGFBR3, EDARADD, TGFB2, ZFHX4, LCORL, CACNB2, CENPW, RBL2, PEX5L, NCAPG, COX18, ANAPC1, ZNF407, LMO4, MSRB3, NOS3, FERMT2, PROM1, INPP5F, MITF, OBSCN, TXNDC16, MTA3, MC4R, ELP2, BCAT1, ADK, MTSS1, LTN1, CAMK2D, RAF1, CCND2, BCL2L11, VTI1A, FUBP1, GALC, PHACTR1, CASZ1, FAF1, TIPARP, CMIP, PRDM16, HMGA1, LSM3, ANO3, ENG, BMP6, SLC35F1, GRK3, NKX2-5, RSPO3, GJA1, ATP6V1F, CTSB, RGS10, PITX2, IGFBP5, PROX1, NEDD4L, HSPB8, MTUS2, TCF21, PJA2, MEIS1, TPM2, KCTD16, PML, SLIT3, AKAP13, RBM20, TFEB, MTERF3, VEGFA, CDKN1A, RSRC1, PDZRN3, BBC3, YIPF5, IGFBP2, SMAD3, GJA10, SCN5A, RRAS2, SMIM29, TGM2, ARNT2, PEX14, CCNL1, IL1R2, RBM19, CDKN2C, HMCN2, MPHOSPH10, RBM24, TMEM182, NRG1, PDE11A, MECOM, DTNA, IGF2BP3, RARRES1, MYO18B, STK39, GPR65, PLK2, IGFBP3, SMO, TRIB2, TRIM13, SSPN, PKD1, CROCC, AXIN2, SCN10A, FHOD3, ANXA1, DYSF, ARHGAP18, ERCC6L2, CDKN1B, TSC22D2, FBP1, SMARCC1, FNDC3B, IGF1R, SKI, DGKG, PRDM6, JCAD, GNA12, JUN, UBE2N
Column: media-2.xlsx-S10_Additive_fine-mapping-Ensembl_gene_ID

Genes (12): DTNB, CYBRD1, BLTP2, BRD3, PITX2, TMTC2, TIAL1, ATP6V1F, NAALADL2, SLC4A11, CCNL1, PTH2R
Column: media-2.xlsx-S17_Variance_QTL_loci-Nearest_gene

Genes (8): ASXL2, SLC6A15, NAALADL2, METTL25, SSR3, RXRA, RGS10, PITX2
Column: media-2.xlsx-S17_Variance_QTL_loci-High-confidence_prioritized_gene; media-2.xlsx-S17_Variance_QTL_loci-Ensembl_gene_ID

Paper: PMC13780907
